Paper: PMC7988053 (part 3 of 3)
Source: Rummagene, which extracts columns of genes from supplementary tables. Genes are given as human symbols even where the study used another organism, and not in the table's order.

Column: 41598_2021_85812_MOESM13_ESM.xlsx-S24_42F_vs_16D_DE-Name
Caption: 16DCRPC, and identified genes that are upregulated or downregulated for these comparisons (Supplementary Tables **20**)  Supplementary Information 13
Genes (878): A2ML1, ABCC4, ABCC5, ABCG1, ACAA2, ACADL, ACOT4, ACRBP, ACSL3, ACSL5, ACSM1, ACSM3, ADAM11, ADAM2, ADAM28, ADAM33, ADAM7, ADAMTS1, ADAP1, ADARB2, ADGRB2, ADGRL2, ADGRL3, ADIRF, ADORA1, ADRA2C, AFF3, AGPAT2, AHNAK, AHNAK2, AHSG, AIDA, AKAP12, AKR1D1, ALDH6A1, ALPK2, AMIGO1, AMIGO2, AMOTL2, AMTN, AMY1C, AMY2A, ANK3, ANKRD10, ANKRD29, ANO9, ANTXR1, APLN, APLP1, APOBEC3B, APOF, AQP3, AR, ARAP3, ARHGAP28, ARHGAP31, ARHGEF17, ARHGEF25, ARID5B, ASAP2, ASAP3, ASB11, ASCL2, ASPHD2, ASRGL1, ATP11A, ATP12A, ATP1A3, ATP1B1, ATP1B2, ATP2A3, ATP2B1, ATP6AP2, ATP8A2, AZGP1, B4GALNT1, BAMBI, BARX1, BCAM, BCAP31, BCHE, BCORL1, BDKRB2, BEND4, BEX1, BHLHA15, BICD2, BMERB1, BMP2, BMP8A, BMP8B, BMPR1B, BOK, BRDT, BRINP2, BRSK1, C1QL1, C1QL4, C1R, C1orf116, C1orf21, C2orf72, C3, C3orf70, CA9, CAB39L, CADM2, CAMK2N1, CAPN9, CARD6, CAVIN1, CBLC, CBLN2, CCDC141, CCDC152, CCDC28B, CCDC80, CCDC85A, CCN2, CCNJ, CCNL2, CCNO, CD200, CD40, CD70, CDC42EP3, CDH19, CDH2, CDH24, CDK18, CDK6, CEBPD, CEND1, CERCAM, CERK, CHORDC1, CHRD, CHRM3, CHRNA2, CHST10, CHST13, CHST15, CHST2, CHSY3, CIB2, CIMAP3, CLCNKA, CLDN4, CLEC3B, CLGN, CLSTN3, CMBL, CNIH2, CNTN1, CNTN5, COL12A1, COL1A1, COL2A1, COL4A6, COL5A1, COL6A1, COL6A2, COLEC12, COX7B2, CPT1C, CRABP2, CRAT, CSF1, CT45A2, CT45A5, CT45A6, CTAG1A, CTAG1B, CTAG2, CTNNA2, CTNND2, CTSB, CTSF, CTSH, CTXN3, CUX2, CXCL13, CYBRD1, CYFIP2, CYP11A1, CYP1A1, CYP26B1, CYP2C9, CYP4B1, CYP7A1, DCAF6, DDC, DDOST, DDX3Y, DEGS2, DENND1B, DEPTOR, DHRS3, DHRS7, DIPK1A, DIPK2A, DKK3, DLG4, DLL1, DMBX1, DMKN, DNAJC15, DNAJC6, DNASE2, DNASE2B, DPP10, DPP4, DPYSL2, DPYSL3, DSC1, DSC2, DTX3, DUSP4, DUSP5, DUSP8, DYNLT2B, EAF2, ECHDC1, EDN2, EFNA3, EFNA5, EFNB1, EFNB3, EGFL7, EGLN3, EHBP1L1, EIF1AY, EIF4A2, ELF3, ELF4, ELFN2, ELL2, ELOVL2, ELOVL5, ELOVL7, EMILIN3, EN1, ENDOD1, ENHO, ENO2, EPHA2, EPHA3, EPHA6, EPHA7, ERBB2, ERFE, ERO1B, ETNK2, EYA2, EYA4, F5, FADS6, FAM110C, FAM131C, FAM135B, FAM20C, FAM47E-STBD1, FBLN1, FBLN2, FBXL17, FBXO2, FBXO44, FBXO6, FCGRT, FFAR2, FGF18, FGFR3, FHDC1, FJX1, FKBP1A, FKBP1C, FKBP5, FLOT2, FLRT2, FMR1NB, FN1, FNDC5, FOXD3, FOXG1, FRAS1, FSD1, FXYD5, FYRD1, FZD2, FZD6, GABBR1, GABRA3, GABRE, GALC, GALK1, GALM, GALNT13, GALNT14, GALNT16, GALNT17, GALNT6, GASK1B, GBGT1, GC, GDF15, GDPD1, GGCT, GGT7, GJB6, GJC1, GLB1L2, GLDC, GLI3, GLT1D1, GLUD2, GLYATL2, GMNC, GNAI1, GNB4, GNMT, GOLGA8A, GOLGA8B, GOLIM4, GPC3, GPC4, GPR137B, GPR173, GPR19, GPX2, GRAMD1A, GRB10, GREB1, GRIN2C, GSTM2, GUCY1A1, GULP1, H2AC13, H2AC25, H2AJ, HEBP2, HERC3, HERC5, HERC6, HES6, HES7, HGD, HLA-A, HLA-B, HLA-DPB1, HLA-DQB1, HLA-DRA, HLA-DRB1, HLA-E, HMGCS2, HMGN5, HMX1, HOMER2, HOXC12, HOXC13, HPCAL4, HPSE, HRH2, HS6ST2, HTATIP2, HTR6, HTR7, HTRA1, ICAM5, ID4, IDS, IFI27L2, IGF1R, IGFBP3, IGFBP5, IGSF21, IGSF3, IKZF1, INHA, INHBA, INPP4B, INPP5J, IQGAP1, IQGAP2, IRF1, IRF7, IRX5, ITGA3, ITGB4, ITPRIPL2, KCND2, KCNH3, KCNJ12, KCNJ3, KCNJ4, KCNK1, KCNK5, KCNK6, KCNMA1, KCNN1, KCNN2, KCNQ1, KCNU1, KDELR3, KDM5D, KHK, KIAA0319, KIF5A, KIRREL1, KIRREL2, KL, KLF5, KLHDC9, KLRG2, KRT14, KRT6A, KRT6B, KRT6C, LAMB1, LAPTM4A, LAPTM4B, LBR, LDAF1, LDHB, LDHD, LDOC1, LFNG, LGALS8, LGI3, LIN7A, LINGO3, LMO4, LONRF1, LONRF3, LPAR3, LPCAT4, LPIN3, LPL, LRIG1, LRP1, LRP4, LRRC8E, LRRN1, LRRN2, LRRTM4, LTBP1, LTBP3, LY6H, LYPD6, LYPD6B, MAB21L4, MAF, MAGEA1, MAGEA10, MAGEA9, MAGEA9B, MAGED4, MAGED4B, MAN1A2, MAP9, MAPRE3, MARK1, MATN2, MBOAT1, MCUB, MDK, MECOM, MERTK, MEST, MET, MFSD6, MFSD6L, MGAT3, MICA, MICB, MLXIPL, MMD, MME, MOGAT2, MOXD1, MPC2, MRC2, MRGPRF, MSMB, MSN, MST1, MT1X, MT2A, MT3, MUC1, MUC3A, MZB1, NAA11, NBPF11, NBPF14, NBPF15, NBPF9, NCAM2, NDRG1, NECAB2, NECTIN3, NFASC, NHS, NIPSNAP3A, NKD2, NKX2-1, NKX3-1, NME7, NNMT, NOTCH3, NOVA2, NPB, NPC1, NPR1, NPR2, NPTXR, NPY1R, NR3C2, NRGN, NRP1, NRXN3, NTF3, NUDT11, NUDT8, NUP93, OAF, OBSL1, OLFM2, OPRK1, ORAI3, OTOP3, OTUD3, OVOL1, P2RX5, P2RY2, PABPC1L, PACC1, PAGE1, PALD1, PAM, PANX2, PARP10, PAX1, PAX7, PCDH17, PCDH20, PCDH7, PCDHB11, PCDHB13, PCDHB16, PCDHB2, PCDHB5, PCDHB6, PCDHB7, PCDHB8, PCOLCE, PCOLCE2, PDE7B, PDGFD, PDLIM5, PDZD4, PEG10, PGC, PGGHG, PGM1, PHTF1, PIANP, PIEZO2, PIGZ, PINK1, PIP, PKIG, PKN3, PKP1, PLA2G2A, PLA2G4E, PLAAT1, PLCH1, PLD2, PLEKHA4, PLEKHG5, PLLP, PLP2, PLPP1, PLPP4, PLPPR1, PLPPR3, PLS1, PLXDC2, PLXNA3, PLXNB3, PMEPA1, PMP22, PNLIP, PNMA3, PNMA6A, POGLUT2, PORCN, POU2AF2, PPFIBP1, PPFIBP2, PPM1K, PRAG1, PRAME, PREX1, PRKACB, PRKCH, PROB1, PROCR, PROM2, PRSS22, PRUNE2, PRX, PTCRA, PTGDS, PTGFR, PTK7, PTPN21, PTPRM, PTPRU, PTPRZ1, RAB39B, RAB3B, RAD21L1, RADX, RALYL, RANGRF, RAP2B, RARB, RASL11A, RASSF3, RBP5, RBP7, RCOR2, RCSD1, REEP1, REEP2, RGL3, RGS11, RGS19, RGS2, RHOB, RHOU, RHPN1, RIMS4, RND3, ROR2, RORB, RPP25, RSPO4, RSRP1, RTN4RL1, S100A14, S100A16, S1PR5, SAGE1, SALL1, SAMD13, SASH1, SCAMP5, SCARF2, SCD5, SCN4B, SCNN1D, SCRN1, SDC1, SDC2, SDC4, SDCBP2, SDR16C5, SEL1L3, SELENON, SELENOP, SELENOV, SEMA3F, SEMA6B, SERPINH1, SERPINI1, SFTPA2, SGCE, SH2D2A, SH3GL2, SIPA1L2, SKAP1, SLC15A2, SLC16A14, SLC16A2, SLC18B1, SLC1A4, SLC22A17, SLC25A29, SLC25A35, SLC26A3, SLC2A3, SLC2A6, SLC30A3, SLC35D1, SLC38A4, SLC43A1, SLC44A1, SLC45A3, SLC4A11, SLC4A3, SLC4A8, SLC5A1, SLC5A8, SLC67A1, SLC7A8, SLC9A1, SLC9D1, SLFN13, SLIT3, SLPI, SMARCA1, SMARCD3, SMCO4, SMO, SMOC2, SNAI2, SNCG, SNUPN, SOCS2, SOD3, SORBS2, SORD, SORL1, SPACA4, SPDYE2, SPDYE2B, SPEG, SPINK2, SPON2, SRPK3, SRPX, ST6GALNAC1, ST6GALNAC4, ST7, ST8SIA4, STAC, STARD4, STC1, STEAP1, STEAP2, STK39, STOM, STXBP1, STXBP5, SULT4A1, SUSD1, SUSD4, SWAP70, SYT13, SYT17, SYT4, SYTL2, TAFA5, TAOK3, TBC1D1, TBL1Y, TBX15, TBX20, TCEAL2, TENM1, TENM2, TESK2, TFF3, TFPI, TFR2, TGFA, TGM2, THBD, THPO, THRB, THRSP, TIMP2, TIMP3, TLCD4, TLL1, TM4SF1, TMCC2, TMEFF2, TMEM100, TMEM121, TMEM164, TMEM38B, TMEM59L, TMEM74B, TMSB4X, TMTC2, TNC, TNFAIP2, TNFRSF10D, TNFRSF12A, TNFRSF18, TNFRSF25, TNFSF10, TNFSF15, TNRC18, TNS1, TNS4, TOX3, TP53I11, TPBG, TPD52L1, TPM2, TRIB2, TRIM36, TRIM45, TRIM49D1, TRPC1, TRPM8, TSHZ3, TSKU, TSPAN15, TSPAN2, TSPAN7, TSPOAP1, TTR, TTYH2, TUBA3D, TWIST1, TXLNB, UAP1, UBE2L6, UBTD1, UGT2B10, UGT2B11, UGT2B28, UGT8, ULBP1, ULBP2, UNC13C, USH1C, USP9Y, UTRN, VANGL2, VCX, VCX2, VCY, VCY1B, VGF, VIM, VPS37D, VSIG8, VSTM5, VTCN1, WDR72, WLS, WNT5A, WSCD1, YBX2, ZBTB10, ZBTB16, ZBTB47, ZFP36L1, ZFP92, ZFY, ZIK1, ZMAT1, ZNF253, ZNF257, ZNF385B, ZNF501, ZNF544, ZNF560, ZNF594, ZNF608, ZNF629, ZNF655, ZNF703, ZNF711, ZNF726, ZNF728, ZNF737, ZNF772, ZNF835, ZNF844, ZNF85, ZNF91
